Gene lists read by software from the paper's tables and supplementary files (Rummagene). Names were converted to human gene symbols, whatever the organism studied; row order is not kept.

Genes (5): EMD GAPDH LMNB1 SIRT7 SYNE2
Column: aging-09-1453.nxml--Unnamed_0
Caption: units calculated as a relative-fold increase compared to the control sample arbitrarily set to **1**  Primers used in quantitative RT-PCRs independent experimentsGAPDHSYNE2EMDLMNB1LMNA/CΔ150LMNASIRT7

Paper: PMC5472744
